Paper: PMC8313322
Gene lists read by software from the paper's tables and supplementary files (Rummagene). Names were converted to human gene symbols, whatever the organism studied; row order is not kept.

Column: ECAM2021-4051555.nxml--Treatment
Caption: eluted at a retention time of 1.839 min and the rest at 1.846 min (**Table 3**)  Percentage content of crude and fractions from liquid chromatograph-mass spectrometryC1C2C3C5C6C7C8Crude extract
Genes (7): C2 C3 C4A C5 C6 C7 C9

Column: ECAM2021-4051555.nxml--Crude_fraction
Caption: eluted at a retention time of 1.839 min and the rest at 1.846 min (**Table 3**)  Percentage content of crude and fractions from liquid chromatograph-mass spectrometryC1C2C3C5C6C7C8Crude extract
Genes (5): C2 C3 C5 C6 C7
